Paper: PMC11985989
Source: Rummagene, which extracts columns of genes from supplementary tables. Genes are given as human symbols even where the study used another organism, and not in the table's order.

Column: 41467_2025_58710_MOESM4_ESM.xlsx-Figure2A-CA_model_n_7494; 41467_2025_58710_MOESM4_ESM.xlsx-Figure2C-CA_model
Genes (11): CA1 CA10 CA11 CA2 CA3 CA4 CA5A CA6 CA7 CA8 CA9
